Paper: PMC9234859
Source: Rummagene, which extracts columns of genes from supplementary tables. Genes are given as human symbols even where the study used another organism, and not in the table's order.

Column: sj-doc-2-jmh-10.1177_15579883221106331.doc-2-Now_I_m_going_to_read_you_a_list_Please_tell_me_if_you_or_your_partner_have_used_any_of_the_following_methods_in_the_last_3_months
Caption: sj-doc-2-jmh-10.1177_15579883221106331 – Supplemental material for Attitudes Toward Gender-Based Violence Among Sexually Active Adult Men at High Risk for HIV in Rustenburg, South Africa  Click here for additional data file
Genes (5): C4A C6 C2 C5 C3
